Paper: PMC13355911
Source: Rummagene, which extracts columns of genes from supplementary tables. Genes are given as human symbols even where the study used another organism, and not in the table's order.

Column: v1.xml-TABLE_1-Gene
Genes (5): GAPDH, NEUROD1, POU4F1, PROX1, PRPH
